Gene lists read by software from the paper's tables and supplementary files (Rummagene). Names were converted to human gene symbols, whatever the organism studied; row order is not kept.

Genes (491): ACD, ACKR1, ACP5, ACTB, ADA, ADA2, ADAM17, ADAR, AICDA, AIRE, AK2, AKT1, ALPI, ANKRD26, AP1S3, AP3B1, AP3D1, APC, APOL1, ARHGEF1, ARPC1B, ASXL1, ATG2B, ATM, ATP6AP1, ATR, B2M, BACH2, BAP1, BARD1, BCL10, BCL11B, BLM, BLNK, BMPR1A, BRCA1, BRCA2, BRIP1, BTK, C1QA, C1QB, C1QC, C1R, C1S, C2, C3, C4A, C4B, C5, C6, C7, C8A, C8B, C8G, C9, CARD11, CARD14, CARD9, CARMIL2, CASP10, CASP8, CBL, CCBE1, CD19, CD247, CD27, CD3D, CD3E, CD3G, CD40, CD40LG, CD46, CD55, CD70, CD79A, CD79B, CD81, CD8A, CDC73, CDCA7, CDH1, CDK4, CDKN2A, CEBPA, CEBPE, CFB, CFD, CFH, CFHR1, CFHR2, CFHR3, CFHR4, CFHR5, CFI, CFP, CFTR, CHD7, CHEK2, CIB1, CIITA, CLCN7, CLPB, COLEC11, COPA, CORO1A, CR2, CREBBP, CSF2RA, CSF3R, CTC1, CTLA4, CTPS1, CTSC, CXCR2, CXCR4, CYBA, CYBB, CYBC1, DBR1, DCLRE1C, DDX41, DEF6, DICER1, DKC1, DNAJC21, DNASE1L3, DNASE2, DNMT3B, DOCK2, DOCK8, EFL1, EIF2AK3, ELANE, EP300, EPCAM, EPG5, ERBB3, ERBIN, ERCC4, ERCC6, ERCC6L2, ETV6, EXTL3, EZH2, FAAP24, FADD, FANCA, FANCB, FANCC, FANCD2, FANCE, FANCF, FANCG, FANCI, FANCL, FANCM, FAS, FASLG, FAT4, FCGR3A, FCHO1, FCN3, FERMT1, FERMT3, FH, FLCN, FOXN1, FOXP3, FPR1, G6PC3, G6PD, GALNT12, GATA1, GATA2, GFI1, GINS1, GREM1, GSKIP, HAVCR2, HAX1, HELLS, HLTF, HMOX1, HOXB13, HRAS, HYOU1, ICOS, ICOSLG, IFIH1, IFNAR2, IFNGR1, IFNGR2, IGLL1, IKBKB, IKBKG, IKZF1, IL10, IL10RA, IL10RB, IL12B, IL12RB1, IL12RB2, IL17F, IL17RA, IL17RC, IL18BP, IL1RN, IL21, IL21R, IL23R, IL2RA, IL2RB, IL2RG, IL36RN, IL6R, IL6ST, IL7R, INO80, IRAK1, IRAK4, IRF2BP2, IRF3, IRF4, IRF7, IRF8, IRF9, ISG15, ITCH, ITGB2, ITK, JAGN1, JAK1, JAK3, KDM1A, KDM6A, KIT, KMT2A, KMT2D, KRAS, LAMTOR2, LAPTM5, LAT, LCK, LIG1, LIG4, LPIN2, LRBA, LYST, MAD2L2, MAGT1, MALT1, MAP3K14, MASP1, MASP2, MAX, MBD4, MC1R, MCM4, MECOM, MEFV, MEN1, MET, MITF, MLH1, MOGS, MRTFA, MS4A1, MSH2, MSH6, MSN, MST1R, MTHFD1, MUTYH, MVK, MYD88, MYO5A, MYSM1, NAF1, NBAS, NBN, NCF1, NCF2, NCF4, NCOR2, NCSTN, NF1, NF2, NFAT5, NFE2L2, NFKB1, NFKB2, NFKBIA, NHEJ1, NHP2, NLRC4, NLRP1, NLRP12, NLRP3, NOD2, NOP10, NSMCE3, OAS1, ORAI1, OSTM1, OTULIN, PALB2, PARN, PAX5, PDGFRA, PEPD, PGM3, PIK3CA, PIK3CD, PIK3R1, PLCG2, PLEKHM1, PMS2, PNP, POLA1, POLD1, POLD2, POLE, POLE2, POLR3A, POLR3C, POLR3F, POT1, PRF1, PRKCD, PRKDC, PSEN1, PSENEN, PSMB8, PSMG2, PSTPIP1, PTCH1, PTEN, PTPN11, PTPRC, RAB27A, RAC2, RAD51, RAD51C, RAD51D, RAG1, RAG2, RANBP2, RASGRP1, RB1, RBBP6, RBCK1, RECQL4, REL, RELA, RELB, RET, RFWD3, RFX5, RFXANK, RFXAP, RHOH, RIPK1, RNASEH2A, RNASEH2B, RNASEH2C, RNF168, RNF31, RORC, RPL11, RPL35A, RPL5, RPS10, RPS17, RPS19, RPS24, RPS26, RPS7, RPSA, RTEL1, RUNX1, SAMD9, SAMD9L, SAMHD1, SBDS, SDHA, SDHAF2, SDHB, SDHC, SDHD, SEC61A1, SEMA3E, SEPTIN6, SERPING1, SETBP1, SH2B3, SH2D1A, SH3BP2, SH3KBP1, SKIC2, SKIC3, SLC29A3, SLC35C1, SLC37A4, SLC39A7, SLC46A1, SLC7A7, SLX4, SMAD4, SMARCA4, SMARCAL1, SMARCB1, SMARCD2, SNX10, SOS1, SP110, SPINK5, SPPL2A, SRP54, SRP72, STAT1, STAT2, STAT3, STAT5B, STIM1, STING1, STK11, STK4, STN1, STX11, STXBP2, TAP1, TAP2, TAPBP, TBK1, TBX1, TCF3, TCIRG1, TCN2, TERF2IP, TERT, TFRC, TGFBR1, TGFBR2, THBD, TICAM1, TINF2, TIRAP, TLR3, TMC6, TMC8, TMEM127, TNFAIP3, TNFRSF11A, TNFRSF13B, TNFRSF13C, TNFRSF1A, TNFRSF4, TNFRSF9, TNFSF11, TNFSF12, TOP2B, TP53, TPP2, TRAF3, TRAF3IP2, TREX1, TRIM22, TRNT1, TTC7A, TYK2, UBE2T, UNC119, UNC13D, UNC93B1, UNG, USB1, USP18, VHL, VPS13B, VPS45, WAS, WDR1, WIPF1, WRAP53, WRN, WT1, XIAP, XRCC2, ZAP70, ZBTB24, ZNF341
Column: 41598_2022_11492_MOESM1_ESM.docx-3-Gene
Caption: this table. Information on all the variants detected including VUS is displayed in Table **S3**  Supplementary Information

Paper: PMC9079068
